Paper: PMC13704916
Source: Rummagene, which extracts columns of genes from supplementary tables. Genes are given as human symbols even where the study used another organism, and not in the table's order.

Column: v1.xml-Table_1-Type
Genes (22): CXCR4, GPR68, DRD2, GPR158, CCR7, CX3CR1, ADGRG1, CCR2, GPR107, ACKR3, GPR160, GPR55, GPRC5A, GHSR, CXCR3, FSHR, GPRC6A, CCR5, CXCR2, CCR6, KISS1R, CXCR5

Column: v1.xml-Table_1-Receptor
Genes (15): CCL20, GNRHR, CXCL12, SULT4A1, SST, DRD2, CCL5, BRD2, CXCR1, CXCL13, CCL21, CCL2, CX3CL1, KISS1, PLOD1
